Source: Rummagene, which extracts columns of genes from supplementary tables. Genes are given as human symbols even where the study used another organism, and not in the table's order.

Genes (1310): A2M, A4GNT, ABCA2, ABCE1, ABCG1, ABHD2, ABHD5, ABL1, ACACB, ACAT1, ACER2, ACKR2, ACSL3, ACSL4, ACTN3, ACVR1, ADAM17, ADCY8, ADCY9, ADCYAP1, ADGRF5, ADGRV1, ADH1B, ADH1C, ADK, ADORA1, ADRA1A, ADRB2, ADRM1, AEBP1, AGAP4, AGFG1, AGO3, AGRN, AGT, AGTR2, AHI1, AIF1, AIFM1, AIM2, AJUBA, AK8, AKR1C3, AKT1, ALDH1A3, ALDH9A1, ALMS1, ALOX12, ALOXE3, AMACR, AMBP, AMH, ANAPC16, ANKRD13D, ANKRD53, ANO1, ANXA1, ANXA5, AP1G1, AP2B1, AP3S1, APAF1, APLNR, APOA1, APOA4, APOBEC3A, APOC3, APOE, APOL1, APOM, APPBP2, APPL1, APPL2, AQP1, AQP3, ARAF, ARF6, ARG2, ARHGAP28, ARHGAP35, ARHGAP44, ARHGEF19, ARHGEF2, ARID5B, ARL11, ARL6IP1, ARPIN, ARRB1, ASH1L, ASS1, ASTL, ASXL2, ATAD5, ATF3, ATF7IP, ATG13, ATIC, ATM, ATP12A, ATP2A2, ATP5MG, ATP6V0D1, ATP6V1B1, ATP6V1B2, ATP6V1G3, ATP7A, ATP8A2, ATR, AUH, AURKA, AVP, AWAT2, AXIN2, AXL, BABAM1, BACE2, BAD, BAK1, BAX, BBS12, BDNF, BECN1, BICD2, BIN1, BMP4, BMP6, BMX, BNIP3, BOP1, BPNT2, BRAF, BRCA1, BST1, BUB3, C1QBP, C1QL1, C1QTNF2, C2CD4A, C3, CA2, CAAP1, CACNG4, CACUL1, CADM4, CAMK2B, CAMK2D, CAMKK2, CAMP, CAMTA1, CARD16, CARMIL1, CASP7, CASP8, CATSPER1, CATSPER3, CAV3, CBFA2T3, CBLB, CBLL1, CBX5, CBY1, CCDC22, CCDC85B, CCDC88B, CCL11, CCL16, CCL19, CCL20, CCL21, CCL27, CCL5, CCN1, CCN2, CCN3, CCNB1, CCNK, CCNT1, CCR4, CCT6A, CD244, CD247, CD2AP, CD300A, CD38, CD55, CD74, CD9, CDC20, CDC27, CDC42, CDC42EP2, CDCA8, CDH19, CDH26, CDK5RAP2, CDKL3, CDKN2D, CEACAM1, CEBPG, CEP120, CEP20, CEP250, CERS2, CFAP74, CFL1, CFTR, CHD8, CHEK1, CHI3L1, CHL1, CHMP4B, CHODL, CHRM2, CHRNA7, CHRNB3, CHRNB4, CHRND, CHST12, CHSY1, CIB1, CIRBP, CLASP2, CLDN17, CLIC4, CLN3, CLSPN, CLU, CNGA3, CNN2, CNR2, CNTN4, CNTROB, COL18A1, COL5A2, COL7A1, COMP, CPEB4, CPSF1, CREB1, CREB3L2, CREBBP, CREBL2, CREBZF, CRH, CRHBP, CRHR1, CRIPTO, CRK, CRKL, CRLS1, CSF1, CSF2, CSF2RB, CSF3, CSH1, CSNK1E, CSPG4, CST2, CSTB, CSTF2, CTBP1, CTDNEP1, CTLA4, CTNNA1, CTNNB1, CTNNBIP1, CTRB1, CTSG, CTSS, CUL3, CX3CR1, CXADR, CXCL12, CXCL13, CXCL8, CXCR1, CYBA, CYP11B2, CYP2C19, CYP4B1, DAB2IP, DACT3, DAG1, DAPK1, DAPK3, DBN1, DBNL, DCC, DCDC2, DCK, DCP2, DDB1, DDI2, DDR2, DDX21, DDX23, DDX5, DEAF1, DEFB113, DEPDC1B, DERL3, DGKQ, DHFR2, DHX36, DICER1, DLD, DLG1, DLG2, DLL4, DMRTA2, DMTN, DNAH5, DNAJB4, DNAJC15, DNMT1, DOC2B, DPP10, DPYSL3, DRD2, DRD3, DRD4, DSG2, DSPP, DUOX1, DUSP1, DUSP10, DUSP18, DUSP19, DUSP26, DUSP4, DUSP6, DVL3, DYRK1A, DYSF, ECE1, ECHDC2, ECHS1, EDN1, EDN3, EDNRA, EEF2, EFNA1, EFNB1, EFNB2, EFR3A, EGF, EGR3, EIF2AK1, EIF2AK3, EIF2AK4, EIF4E, EIF4EBP1, EIF4G2, EIF5, ELF5, ELL3, ELOB, ELOVL1, ELOVL5, ELP1, EMB, EMILIN1, ENHO, ENPP2, EP300, EPAS1, EPHA1, EPHA4, EPHB3, EPO, EPPK1, EPS8L3, ERBB2, ERCC6, ESR1, EVC, EVI2B, EVL, EVPL, EXOC4, EXOC7, EXOSC3, EXTL2, F2R, F5, FABP1, FABP3, FADD, FAF1, FAS, FAT4, FBXO32, FBXO4, FBXO5, FBXO7, FBXO8, FBXW11, FBXW7, FCER2, FCGR2B, FCRL3, FCSK, FFAR2, FGA, FGD5, FGF1, FGF10, FGF23, FGFBP1, FGFR1, FGFR2, FGL2, FGR, FHOD3, FIS1, FLNA, FLT3, FLT4, FMOD, FN1, FNIP1, FNTB, FOS, FOXA1, FOXB1, FOXC1, FOXG1, FOXN1, FOXN4, FOXO1, FRS2, FSHB, FSTL4, FTH1, FTO, FUT8, FXN, FYN, FZD1, FZD4, FZD5, FZD6, FZR1, GAB1, GADD45A, GALNT11, GAREM1, GAS6, GATA2, GATA3, GBA1, GBP5, GBX2, GCDH, GCGR, GCKR, GDNF, GDPD1, GFPT1, GGPS1, GHRHR, GHRL, GHSR, GIGYF2, GIPR, GJB2, GLG1, GLI1, GLI3, GLRA2, GLUL, GNAT2, GON4L, GOPC, GOSR1, GP6, GPD1, GPD1L, GPLD1, GPR146, GPR88, GPT2, GPX7, GRAMD2A, GRB2, GRHL2, GRIA2, GRIN1, GRIN2D, GRIN3A, GRK5, GRN, GSK3A, GSK3B, GSTA3, GSTM2, GSTO1, GSTP1, GSX1, GTSE1, H2BC12L, H3C1, H3C14, H4C11, H4C15, H4C8, HABP4, HACD4, HADHA, HAMP, HAND2, HAS3, HAUS4, HAVCR2, HBB, HCFC1, HCLS1, HDAC7, HELLS, HFE, HGF, HGS, HHAT, HIF1A, HIPK2, HK2, HLA-DPA1, HLA-DPB1, HLA-DRB5, HMGB1, HMGB2, HMOX1, HNF1B, HNF4A, HNF4G, HNRNPU, HOOK1, HORMAD1, HOXA2, HOXA7, HOXB4, HOXB8, HOXD13, HOXD3, HPCA, HPN, HS3ST6, HSD11B2, HSP90AA1, HSPA1A, HSPA2, HSPA5, HSPH1, HTD2, HTR2B, HTR7, HTRA3, HTT, ICAM1, IDO1, IFI27, IFITM5, IFNB1, IFNE, IFNG, IFT54, IGF1, IGF1R, IGF2, IGFBP2, IGFBP5, IGLL1, IKBKB, IL10, IL10RA, IL12A, IL12B, IL12RB1, IL18, IL1B, IL2, IL20, IL23A, IL23R, IL27, IL31RA, IL33R, IL36G, IL38, IL4, IL4R, IL5, IL6ST, IL7, INAVA, INHA, INHBA, INPP5D, INPP5J, INPP5K, INS, INSIG1, INTS7, IQGAP2, IQUB, IRAK1, IRF3, IRS1, ISL1, ISM1, ITGA1, ITGA11, ITGA6, ITGA8, ITGAM, ITGB1BP1, ITGB2, ITGB3, JAK2, JAML, JPH1, KANK2, KARS1, KASH5, KAT2A, KAT7, KCNB1, KCNG2, KCNH2, KCNJ4, KCNK2, KCNMB1, KCNS1, KCTD11, KCTD7, KDM4A, KHK, KIF16B, KIF26B, KIF3B, KIF5B, KIF5C, KIT, KLC2, KLF4, KLF9, KLHL3, KLK4, KLRK1, KMT2C, KMT2E, KMT5B, KRT80, LAMA5, LAT, LCE2D, LCN2, LDB1, LEF1, LEP, LGR4, LIF, LILRA5, LIMA1, LIPA, LLPH, LMAN2, LMOD1, LMOD2, LOC102724971, LRP1, LRP6, LRRC10, LURAP1L, LY6H, LYPD1, LYPLA2, MACF1, MACROH2A1, MAD2L1, MAD2L2, MAGED2, MALSU1, MAOB, MAP2, MAP3K10, MAP3K2, MAP3K20, MAP3K5, MAP3K7, MAP3K8, MAPK1, MAPK11, MAPK12, MAPK14, MAPK3, MAPKAP1, MAPT, MBD3, MBIP, MCCC1, MECP2, MECR, MED1, MED31, MEF2C, MEGF8, MEIOC, MESP1, MET, METTL25B, MICALL2, MIF, MIS18BP1, MKI67, MKKS, MLH1, MLXIPL, MLYCD, MORF4L1, MPIG6B, MPP1, MROH2B, MRPL24, MRPL40, MRPS22, MSH2, MSTN, MSX1, MT-CO1, MT-ND4L, MT1HL1, MT2A, MT3, MTA2, MTCL2, MTO1, MTOR, MTSS2, MUC20, MUL1, MYBPC1, MYBPH, MYCBP2, MYD88, MYH10, MYO1D, MYO1G, MYOCD, MYOD1, MYOZ2, NAP1L2, NAP1L5, NAPEPLD, NCF1, NCF4, NCK2, NCKAP1, NCSTN, NDEL1, NDST3, NDST4, NDUFS1, NDUFV2, NEDD4, NEDD4L, NEGR1, NFE2L1, NFE2L2, NGF, NGFR, NIPBL, NKAIN1, NKX1-1, NKX6-2, NLRC3, NMB, NMD3, NMRK2, NMT1, NOS1AP, NOTCH1, NOX4, NPAP1, NPHP3, NPPA, NPPC, NPY5R, NR0B1, NR0B2, NR1H4, NR3C1, NR4A3, NRBP2, NRDC, NRG1, NRP1, NSG1, NSMAF, NTRK1, NTRK3, NUB1, NUCKS1, NUP37, NUP54, NUP62, NUP98, NUS1, NVL, ODAM, OFD1, OMA1, OPRD1, OR10A5, OR10H4, OR13F1, OR51E1, OR56A4, ORC1, ORMDL3, OTUD4, OTX2, OVGP1, OVOL2, P2RX2, P2RX5, P2RX7, P2RY1, P2RY12, P2RY4, P2RY6, PABIR1, PABPC1, PABPN1, PACSIN1, PACSIN2, PADI4, PAFAH1B1, PAK1, PAK3, PALM, PALS1, PANX3, PAPPA2, PARK7, PARN, PARP1, PARP11, PARP16, PAX2, PAX8, PAXBP1, PAXIP1, PCDHGC4, PCID2, PCIF1, PCM1, PCNA, PCSK1N, PCSK5, PDCD10, PDCD1LG2, PDE2A, PDE4D, PDGFRA, PDGFRB, PDS5B, PDZD8, PELO, PEX11G, PFKFB1, PGC, PGLYRP3, PHB2, PHGDH, PICALM, PIF1, PIGO, PIH1D1, PIK3C2A, PIK3C3, PIK3CA, PIK3IP1, PIK3R4, PIK3R6, PINK1, PINX1, PIP4K2A, PIP4K2B, PIP5K1A, PKD2, PKP1, PKP2, PKP3, PLA2G10, PLA2G2E, PLA2G7, PLAA, PLAAT3, PLK2, PLXNB1, PLXNB2, PMAIP1, PMEPA1, PMPCA, PNPLA4, PODXL, POLE3, POLL, POLR2L, POM121, POR, POSTN, POT1, POU3F2, POU3F3, POU4F1, POU5F1, PPARG, PPARGC1A, PPIA, PPID, PPM1A, PPP1R10, PPP1R17, PPP1R36, PPP1R3F, PPP2R1A, PPP2R2A, PPP3CA, PPP3R1, PRDX2, PRDX3, PRKACA, PRKAR1A, PRKCB, PRKCG, PRKCQ, PRKCZ, PRKN, PRNP, PRORP, PRR5L, PSEN1, PSIP1, PSMA1, PSMA7, PSMB2, PSMB3, PSMB7, PSMB8, PSMC4, PSMC5, PSMD7, PTAFR, PTCD3, PTEN, PTK2B, PTK7, PTN, PTPN11, PTPN2, PTTG2, PYGO1, RAB1A, RAB31, RAB34, RAB3GAP1, RAB5A, RAC1, RAD51C, RAD51D, RAD52, RAD54B, RALA, RANBP2, RANGRF, RAP1GDS1, RAP2C, RARA, RARS2, RBCK1, RBM14, RBM15, RBM22, RBM24, RBM25, RBSN, RC3H1, RC3H2, REG1A, REG3A, REG3G, REPIN1, RFWD3, RFX6, RGCC, RGS14, RGS2, RHOA, RHOBTB2, RIMBP3C, RIMS4, RIPK1, RNASE10, RNASEH2B, RNF112, RNF13, RNF19A, ROBO2, ROCK1, ROGDI, ROPN1L, RPA2, RPE65, RPL23, RPL37A, RPL39L, RPL9, RPRD1A, RPS20, RPS4Y1, RPS6KA1, RPS9, RRAGD, RRAS2, RRS1, RSPO2, RTN4R, RTP1, RUNX3, RUVBL2, RYR2, S100A7, SAMD14, SASH3, SCN2B, SCOC, SDCCAG8, SDHA, SDHAF2, SEC16A, SEC31A, SEC31B, SEMA3B, SEPSECS, SERPINA12, SERPINB4, SETDB2, SF3B3, SFN, SFR1, SFTPD, SFXN3, SH2B1, SH3GLB1, SH3RF1, SHANK1, SHANK2, SHC2, SHISA7, SHLD2, SHMT2, SHOC1, SIGLEC15, SIRT1, SIRT2, SIX3, SLAMF7, SLC11A1, SLC12A5, SLC12A8, SLC15A4, SLC17A7, SLC18A3, SLC1A2, SLC22A2, SLC25A1, SLC25A12, SLC25A18, SLC25A21, SLC25A24, SLC25A25, SLC25A37, SLC30A10, SLC30A8, SLC31A2, SLC34A1, SLC36A2, SLC37A1, SLC38A6, SLC39A10, SLC46A1, SLC4A1, SLC5A6, SLC66A2, SLC6A5, SLC7A11, SLC7A14, SLC9A1, SLC9B2, SLIT2, SLIT3, SLX4, SMAD3, SMAD4, SMAD6, SMAD7, SMARCD1, SMG5, SMG7, SMO, SMPDL3B, SMURF1, SNAPIN, SNCA, SNPH, SNW1, SNX27, SNX6, SOCS1, SON, SORBS1, SORL1, SORT1, SOX17, SOX4, SOX9, SP100, SPAG5, SPAST, SPATA32, SPINT3, SRC, SRD5A1, SREBF1, SREBF2, SRFBP1, SRGN, SRSF12, SRSF6, ST3GAL3, STAG2, STAP1, STAR, STARD3NL, STK38, STMND1, STRA6, STX1A, STX1B, STX2, STXBP1, SULF1, SULT1A1, SURF1, SVIP, SYBU, SYK, SYNJ2BP, SYNPO2L, SYT1, SYT11, SYT4, SYT7, SYT9, TAF6, TAOK1, TBX1, TBX2, TBX20, TBX5, TECPR1, TENT2, TENT4A, TFAP4, TFDP1, TFF2, TFRC, TGFB1, TGFBR1, THBS1, TIAM1, TIGAR, TIPARP, TIPE3, TIPIN, TLK2, TLR3, TLR4, TLR7, TLR8, TLR9, TMED4, TMEM38B, TMEM65, TMOD1, TMTC2, TMUB1, TNF, TNFAIP3, TNFRSF18, TNFRSF8, TNFSF13B, TNFSF14, TNFSF4, TNFSF9, TNNC1, TNNI3, TNR, TOB2, TOM1L2, TOMM34, TOP2A, TP53BP1, TP63, TPPP2, TRA2A, TRAK1, TRAK2, TREX1, TRIAP1, TRIM25, TRIM26, TRIM32, TRIM37, TRPC1, TRPM7, TRPV1, TRPV4, TSC2, TSPAN13, TTK, TULP1, TXN, TXNIP, TYW2, UBE2N, UBQLN4, UBR3, UBXN2A, UBXN2B, UCN, UCP2, UGT1A5, ULBP1, UMPS, UPF1, UQCC1, USO1, USP16, USP18, USP39, USP51, UTP20, VAMP7, VANGL2, VAPA, VASH1, VCP, VGF, VIP, VPS11, VPS13C, VPS13D, VPS45, VPS4A, VSX1, VTN, WASHC2C, WASHC5, WDR36, WDR5, WDR70, WDR90, WFDC3, WIPF3, WIPI2, WIZ, WNK1, WNT11, WNT16, WNT4, WNT5A, WNT7A, WRAP53, WWC1, WWP1, XBP1, XIRP2, XKR8, XPO5, XRCC1, XRN2, YAP1, YJU2, ZC3HC1, ZEB2, ZFPM1, ZFX, ZHX2, ZIC1, ZMIZ1, ZMYND8, ZNF451, ZNF540, ZNF675, ZNF804A, ZNHIT1, ZW10
Column: bt-30-1-98-supple2.xlsx-GO_BP-Unnamed_81

Genes (1290): A2M, AAMP, ABCA1, ABCA2, ABCD2, ABCG1, ABCG2, ABHD5, ABL1, ABL2, ABRA, ACACA, ACER1, ACOXL, ACSL4, ACTN1, ACTN4, ACVR1, ACVRL1, ADCY7, ADCYAP1, ADCYAP1R1, ADGRE2, ADGRL2, ADH7, ADORA2A, ADRA2A, ADRB1, ADRB2, ADRM1, ADSL, ADSS2, AFF4, AGER, AGO4, AGR2, AGT, AGTR1, AGXT, AHCY, AHI1, AIF1, AK1, AK8, AKAP6, AKAP8L, AKIRIN1, AKR1B1, AKT1, ALDH1A2, ALDH1A3, ALDH3A2, ALKBH1, AMELX, ANAPC16, ANGPT1, ANK2, ANKRD27, ANO4, ANO6, ANO7, ANO8, ANP32B, ANXA3, AOC2, AOPEP, AP2B1, APAF1, APBA1, APLNR, APOBEC1, APOC1, APOE, APP, APPL2, AQP11, AQP2, ARF6, ARG1, ARHGAP27, ARHGAP28, ARHGEF15, ARHGEF18, ARHGEF38, ARHGEF5, ARHGEF7, ARHGEF9, ARID4A, ARID5B, ARL13B, ARL8A, ARRB1, ARSA, ASGR2, ASIC2, ASIP, ATF6B, ATG5, ATOH1, ATP11C, ATP1A4, ATP5IF1, ATP5PF, ATP6V0C, ATP6V1A, ATP6V1B2, ATP7B, ATRX, AURKB, AURKC, B2M, BAD, BAIAP2L2, BAK1, BARX1, BATF2, BAX, BBC3, BBS4, BCL10, BCL2, BCO2, BHMT2, BIN1, BLM, BMPER, BMPR2, BNIP3, BOP1, BPY2B, BRAF, BRCA1, BRCA2, BST1, BTBD3, BUB3, C12orf57, C1QTNF12, C1QTNF4, C2CD5, C3, CA7, CACNA1C, CACNG5, CADPS2, CALCA, CALCOCO1, CALML6, CAMK2G, CAPN2, CAPRIN1, CAPZA3, CARD16, CARMIL2, CASP2, CASP3, CASP8, CASQ2, CASR, CAST, CATSPER1, CATSPER3, CATSPERZ, CBFB, CBX3, CCDC80, CCDC88C, CCL17, CCL21, CCL23, CCL24, CCL5, CCL8, CCNB1, CCNT2, CCR2, CCR3, CCR5, CCR7, CD160, CD200, CD276, CD300A, CD34, CD36, CD55, CDC25B, CDC27, CDC37, CDC37L1, CDC45, CDIP1, CDK1, CDK19, CDK5R1, CDT1, CDY2B, CEACAM1, CEACAM8, CENPF, CEP192, CEP43, CEP83, CEP89, CFDP1, CFL2, CGB3, CHD7, CHEK2, CHERP, CHI3L1, CHIT1, CHMP2A, CHMP2B, CHP1, CHRD, CHRNA9, CHRNE, CIB1, CIDEA, CISH, CITED2, CLC, CLEC14A, CLEC16A, CLEC1B, CLN5, CLN6, CLSTN2, CMKLR1, CNPY3, CNR1, CNTD1, CNTN1, CNTNAP1, COBL, COG7, COL22A1, COL6A1, COL8A1, CORO1C, COX4I1, CPLX2, CPT1C, CPTP, CRH, CRHBP, CRHR1, CRKL, CRLF2, CRTAM, CRTC2, CSF1R, CSF3, CSH2, CSNK1D, CSNK1G2, CSRP3, CST4, CSTF2T, CSTF3, CTBP1, CTC1, CTCFL, CTDP1, CTLA4, CTNNA2, CTSG, CTSZ, CUL2, CXADR, CXCL14, CXCR2, CYC1, CYLD, CYP11A1, CYP17A1, CYP21A2, CYP26C1, CYP2C8, CYP2R1, CYP4A11, CYP4F2, DAB2, DAB2IP, DAPK3, DBF4B, DBN1, DCC, DDAH1, DDB1, DDB2, DDIT3, DDX1, DDX39B, DDX3X, DEDD, DEFB114, DEGS1, DENND1B, DERL2, DFFA, DGKI, DHFR, DHRS7C, DHX36, DHX9, DIS3, DISP1, DKC1, DKK1, DLG3, DLG4, DLST, DNAAF1, DNAAF6, DNAJC27, DNM2, DNMT3L, DOC2B, DOCK4, DOK1, DPP10, DRAXIN, DRC2, DRC9, DRD3, DRG1, DSCAM, DSTN, DTX3L, DUSP2, DUSP22, DUSP5, DUSP7, DVL1, DYNC1H1, DZIP1L, E2F1, ECHDC2, ECM1, ECT2, EDEM1, EDEM2, EDN1, EDNRA, EDNRB, EEF1AKMT3, EFNA3, EFNB2, EGF, EGFR, EGR1, EHD1, EHMT1, EIF4EBP2, EIF6, ELOA, ELP3, EMP2, ENHO, ENO4, ENPP3, EOMES, EP300, EPGN, EPHA1, EPHA3, EPHX1, EPO, EPRS1, EPS8, ERBB2, ERN1, ERP29, ESR2, ETS1, EVI5L, EXOSC1, EXOSC2, EXOSC9, EXTL3, EZH2, FAM3A, FANCA, FAS, FASN, FBLN5, FBN1, FBXW11, FBXW7, FBXW8, FCHO2, FDFT1, FDX1, FEN1, FERMT1, FGA, FGB, FGF2, FGF23, FGF8, FGFR2, FGFR4, FIP1L1, FIS1, FKBP1B, FLCN, FLOT2, FLRT3, FLT4, FMC1, FMR1, FOLR1, FOS, FOXG1, FOXJ1, FOXO3, FOXP1, FOXP3, FRS2, FSHR, FTMT, FYN, FZD5, FZD6, FZD9, G6PD, GABARAPL2, GALNT11, GAPDH, GAS1, GATA3, GATA4, GBA1, GBF1, GCK, GDF3, GEMIN5, GFAP, GGA1, GGT1, GH1, GHRL, GIP, GIPC1, GKN1, GMFB, GML, GNAI1, GNAZ, GNLY, GNMT, GNPDA2, GORASP2, GPD2, GPI, GPNMB, GPR161, GPR174, GPS2, GRB2, GRHL3, GRIA3, GRIN3A, GRINA, GRM1, GRM6, GSR, GSTA4, GSTM3, GSTP1, GTF2B, H2BC1, H3C4, H4C16, H4C2, H4C3, HADH, HAO2, HAP1, HAS2, HAUS1, HAX1, HBD, HBZ, HDAC2, HDAC4, HDGFL3, HECW1, HEG1, HEMK1, HES1, HES7, HIF1A, HIP1R, HIPK2, HJURP, HJV, HK3, HLA-DPB1, HLA-E, HMGB1, HMGB4, HMGCR, HMGCS1, HMOX1, HOMER1, HOXA11, HOXA3, HOXA7, HOXA9, HOXB5, HOXD4, HOXD9, HPCA, HPN, HPSE, HRAS, HRC, HRG, HRH3, HSD17B1, HSD17B13, HSF1, HSP90AB1, HSPA1B, HSPA6, HSPB7, HTR3D, HUS1, HYAL2, ICAM1, ID1, IFI6, IFNG, IFT122, IFT172, IGBP1, IGF2BP1, IGFBP5, IKBKE, IL10, IL10RB, IL12B, IL12RB1, IL13, IL15, IL17RB, IL17RC, IL1A, IL1B, IL2, IL2RA, IL31RA, IL34, IL36B, IL4R, IL6, IL6ST, IL7R, ILK, INAVA, INHA, INHBA, INPP5K, INPPL1, INSIG2, IPO7, IRF4, IRS1, IRX3, ISL1, ITGA1, ITGA11, ITGB2, ITGB5, ITK, ITPKA, JAK2, JMJD4, JPH2, KAT2B, KCNA5, KCNB1, KCNC1, KCNJ11, KCNJ2, KCNJ5, KCNK2, KCNS2, KCTD6, KDM1A, KDM6A, KHDRBS1, KIF13B, KIF14, KIF26A, KIF3A, KIF3B, KIF4A, KIFAP3, KISS1, KLF4, KLF9, KMT2E, KREMEN1, KRT19, KRT23, KRT25, LACTB, LAMP3, LAMTOR1, LARP6, LARS1, LATS2, LAX1, LCE3A, LCMT2, LCP2, LDB1, LDHC, LEFTY1, LEMD2, LEP, LHCGR, LHX1, LILRB1, LMO3, LMO4, LMOD1, LOX, LOXL3, LPAR3, LRG1, LRMDA, LRP10, LRP4, LRP5, LRP8, LRRK1, LRRK2, LSM14B, LSR, LUM, LYN, LYPD1, LYZL1, MACROH2A2, MADCAM1, MAG, MAIP1, MALRD1, MALT1, MAP10, MAP1A, MAP2K1, MAP2K5, MAP3K7, MAP6, MAPK1, MAPK13, MAPK14, MAPK3, MAPK7, MAPK8IP2, MAPKAPK3, MAPRE3, MAPT, MAT1A, MBNL3, MBTPS1, MCOLN1, MCOLN3, MCTP1, MDFI, MDGA1, MDM2, MDM4, MECP2, MED15, MEI1, MERTK, MEST, MFF, MIA3, MID1, MINAR1, MINK1, MIS18A, MKKS, MKLN1, MKNK2, MKS1, MMAB, MMP12, MMP2, MMP9, MMRN1, MOS, MRGPRX2, MRNIP, MRPL20, MRPL38, MRPL45, MRPL47, MSH2, MSL3, MSTN, MSTO1, MSX2, MT-CO2, MT-ND5, MT3, MTMR3, MTMR9, MTOR, MUC19, MX1, MYBPC1, MYBPC2, MYEF2, MYH3, MYLIP, MYO5A, MYOF, MYOG, NACC2, NAGLU, NANP, NAP1L3, NCF1, NCK2, NCKAP1, NCKAP1L, NCSTN, NDC1, NDUFS1, NDUFS2, NDUFV3, NEDD4L, NEK2, NEK5, NES, NEUROD2, NF1, NFKBIA, NGEF, NKD2, NKX2-1, NKX2-5, NKX2-6, NKX3-1, NLGN1, NLGN3, NLRP12, NLRP3, NLRP7, NMRK1, NONO, NOS1, NOS2, NPFFR1, NPHP4, NPPB, NPR1, NPY1R, NR1D1, NR1H2, NR4A3, NRG1, NRG3, NRG4, NRP1, NSFL1C, NSMF, NTN1, NTSR1, NUDT14, NUP107, NUP153, NUP50, NUP54, NUP62, NUPR2, NXT2, OMD, OMG, ONECUT1, ONECUT2, OPHN1, OPN1MW, OPRM1, OR10A5, OR13F1, OR2AG1, OR56A1, OS9, OSBP, OSM, OSR1, OSTN, OTOP1, OVOL1, OXT, P2RX7, P2RY4, P2RY6, PA2G4, PACRG, PAFAH1B1, PAIP1, PAK2, PAK3, PAM16, PAQR3, PARD3, PARK7, PARL, PARP1, PARP10, PARPBP, PAX8, PAXIP1, PBK, PBX1, PCDH12, PCDHGB7, PCSK1N, PDCD10, PDE10A, PDE2A, PDE3A, PDE6C, PDGFD, PDGFRA, PDGFRB, PDLIM5, PDP1, PDS5B, PDZD11, PELI3, PER2, PEX16, PEX7, PHB2, PHF8, PHLDB2, PHPT1, PHYKPL, PI16, PIAS4, PIGA, PIK3CG, PIK3R5, PIK3R6, PIM3, PIN1, PINX1, PIP5K1C, PITX1, PIWIL1, PIWIL2, PKD2, PKDCC, PKN1, PKP2, PLA2G10, PLA2G4D, PLA2G6, PLAA, PLCG1, PLCH1, PLCL2, PLEKHH2, PLET1, PLK2, PLK3, PLN, PLPPR5, PMAIP1, PML, PNKP, POLB, POLM, POLR2D, POR, POT1, POU3F3, POU4F2, POU5F1, PPARD, PPARGC1B, PPIB, PPP1CA, PPP1CC, PPP1R10, PPP1R12A, PPP1R1C, PPP1R27, PPP1R3G, PPP2CA, PPP2R2B, PPP2R3B, PPP2R3C, PPP3CA, PRELID1, PRKAA1, PRKACB, PRKAR1A, PRKAR1B, PRKCA, PRKCE, PRKCG, PRKCQ, PRKCZ, PRKD1, PRKDC, PRKN, PRMT6, PROK2, PROX1, PRXL2C, PSMA2, PSMA8, PSMB1, PSMB3, PSMB4, PSMB8, PSMB9, PSMC5, PSMC6, PSMD10, PSMD8, PTCH1, PTGER3, PTGES, PTGS2, PTK7, PTN, PTP4A2, PTPN6, PTPRC, PTPRS, PTPRT, PTTG1IP, PYCARD, PYGO1, QPRT, RAB10, RAB14, RAB3A, RAB3D, RAB9A, RAC3, RAD23A, RAD51B, RAD52, RALBP1, RAN, RAP1GAP2, RARA, RARB, RASA1, RB1, RBBP4, RBM26, RBM3, RBPJ, RBPJL, RC3H2, RCAN1, RCAN3, REG1B, REG3A, RELN, RFWD3, RFX6, RGCC, RGN, RGS14, RGS2, RGS4, RHBDD1, RHEB, RHOD, RHOQ, RHOT1, RIC8A, RICTOR, RILP, RIMS1, RIPK2, RNF167, RNF216, RNF31, RNF34, ROCK1, ROCK2, ROR1, RPA2, RPA3, RPA4, RPL10, RPL23, RPL3, RPL35, RPL38, RPS10, RPS21, RPS27A, RPS27L, RPS5, RRM1, RRP7A, RTN2, RTN4, RTN4RL1, RUBCN, RUVBL2, RXFP2, RXRA, S100A7, S100A8, S1PR1, SALL1, SAMTOR, SARM1, SAXO1, SCIN, SCN4B, SDC1, SDCBP, SDHC, SDS, SEC14L2, SELENOS, SEMA3F, SEMA4A, SEMA6D, SENP2, SERP1, SERPINF1, SESN3, SETD1A, SFRP2, SFTPA2, SHH, SHISA6, SHLD3, SIN3A, SIRT1, SIRT2, SIX3, SIX4, SIX5, SKI, SLAIN2, SLC11A2, SLC12A8, SLC17A6, SLC17A7, SLC17A8, SLC1A3, SLC22A1, SLC24A3, SLC25A11, SLC25A24, SLC25A25, SLC25A28, SLC25A36, SLC25A5, SLC26A6, SLC2A5, SLC30A5, SLC38A8, SLC39A1, SLC40A1, SLC4A2, SLC52A3, SLC5A11, SLC6A4, SLC8A1, SLC9A4, SLIT2, SLITRK1, SMAD2, SMAD7, SMPD1, SMPD3, SMURF1, SNAI2, SNCA, SNX19, SOCS7, SOD1, SOD2, SORD, SORL1, SOX11, SOX3, SP100, SP5, SPATA22, SPN, SPR, SPTA1, SPTBN2, SRC, SRD5A2, SREBF1, SREBF2, SRI, SRPK1, SRPX2, SS18L1, SS18L2, SSTR1, SSX2IP, ST3GAL1, ST3GAL4, ST6GALNAC6, STAC, STAC2, STAMBP, STAP1, STAR, STARD13, STBD1, STC2, STMN2, STOX1, STRAP, STX12, STX1A, STX2, STX7, STXBP1, SUCLG2, SUFU, SULF2, SULT1A3, SULT1A4, SULT1C4, SUV39H1, SV2A, SYDE2, SYK, SYT1, SYT11, SYT12, SYT15, SYT4, SYT5, SYT9, TAC1, TACR1, TADA2A, TADA3, TAF9, TAF9B, TAOK3, TAP1, TBX2, TBX21, TCF21, TCP1, TEAD2, TERF1, TERF2IP, TERT, TFAP2B, TFAP4, TFB1M, TFDP2, TFF3, TGFB1, TGFBR2, TGFBR3, THBS1, THEM5, THG1L, THOC1, TICAM1, TIE1, TIGIT, TIPARP, TIPIN, TKFC, TLR3, TLR4, TLX3, TMC8, TMEFF2, TMEM106B, TMEM150A, TMEM161A, TMPRSS2, TMPRSS6, TNF, TNFRSF12A, TNFRSF13C, TNFSF18, TNFSF4, TNNI1, TNNT1, TOP2A, TP53, TPCN2, TPM1, TPPP3, TRA2B, TRADD, TRAF6, TRAK2, TREX1, TRIM32, TRIM59, TRIM71, TRNT1, TRPC3, TRPM4, TSEN15, TSPY2, TTLL5, TUBB, TUBG1, TUBGCP2, TULP3, TWIST1, TYROBP, UBE2J1, UBE2V2, UCN, UGT1A1, UGT1A9, UNC13A, UNC5D, UNG, UQCR10, UQCRQ, USP44, USP46, USP47, USP5, UVRAG, VAMP1, VASN, VAX1, VEGFA, VPS13A, VPS18, VPS26A, VPS35, VPS53, VWA1, WASF3, WASHC2A, WDPCP, WDR33, WDR36, WDR91, WFDC1, WFDC10A, WFDC5, WHRN, WIF1, WIPI1, WNK1, WNT1, WNT10A, WNT2B, WNT4, WNT5A, WT1, WWOX, WWP1, WWP2, XBP1, XCL1, XRCC5, YBX3, ZAP70, ZC3H12A, ZDHHC12, ZFAND1, ZFAND2B, ZFPM1, ZFYVE27, ZNF593
Column: bt-30-1-98-supple2.xlsx-GO_BP-Unnamed_82

Genes (1264): AADAC, AANAT, AARS1, AARS2, ABAT, ABCA5, ABCB4, ABCD2, ABCD3, ABL1, ABTB3, ACAA2, ACE2, ACHE, ACLY, ACOXL, ACP3, ACSM6, ACTN2, ACTR3C, ACVR2A, ADAMTS8, ADAMTS9, ADAMTSL2, ADCY1, ADCY2, ADCY3, ADCYAP1, ADCYAP1R1, ADGRL3, ADH1C, ADIPOQ, ADM, ADORA1, ADRA1B, ADRA2B, ADRB2, ADTRP, AFG3L2, AGER, AGL, AGT, AGTR1, AGTR2, AHSG, AK2, AKIRIN1, AKR1C3, AKR1C4, AKR1D1, AKT2, ALDH16A1, ALDH5A1, ALKBH2, ALMS1, ALOX12, ALOX15B, AMACR, AMIGO3, AMOT, AMOTL1, ANG, ANKRD17, ANXA1, ANXA6, AOAH, AP2M1, APAF1, APC, APLF, APLN, APOA1, APOC1, APOC2, APOD, APOE, APOL1, APOM, APP, AR, ARF1, ARHGAP1, ARHGEF25, ARHGEF5, ARHGEF6, ARHGEF7, ARL6IP5, ART4, ARX, ASB1, ASCC3, ASF1A, ASF1B, ASIC2, ASPM, ATAD5, ATF2, ATF6, ATF7IP, ATG16L2, ATG5, ATIC, ATP1A2, ATP2A1, ATP2B4, ATP6AP1, ATP6V0A2, ATP6V0C, ATP6V1C1, ATP7A, ATP8A2, ATR, ATRX, AURKB, AXIN1, AZIN2, B2M, B4GALNT2, BAD, BAG3, BAIAP2, BANK1, BAX, BCAS3, BCCIP, BCL2, BCL2L1, BCL3, BCL6, BCR, BDKRB1, BGLAP, BICD1, BMF, BMP10, BMP2, BMP6, BMP7, BMPR2, BOK, BPY2C, BRAF, BRCA2, BRIP1, BTLA, C18orf32, C1QC, C1QTNF12, CACNA1C, CACNG4, CACTIN, CACUL1, CALB1, CALR, CAMK2D, CAMSAP2, CAMSAP3, CARD11, CARTPT, CASP3, CASP8, CASR, CAST, CAT, CATSPER1, CATSPERD, CAV1, CAV2, CCDC22, CCDC63, CCDC78, CCDC91, CCL1, CCL18, CCL24, CCM2, CCR1, CCR5, CCR6, CD109, CD209, CD274, CD36, CD38, CD3G, CD46, CD74, CD79A, CDC25C, CDC26, CDC40, CDC42EP1, CDC50A, CDK5R1, CEACAM1, CEACAM3, CELF3, CELF4, CENPE, CGAS, CGB3, CH25H, CHD7, CHMP1B, CHMP2B, CHMP4A, CHRD, CHRDL1, CHRM3, CHRM5, CHSY1, CIB1, CIRBP, CLDN1, CLDN3, CLEC4F, CLK1, CNGB1, CNIH2, CNN1, CNPY4, CNR2, COL6A2, COMT, COPB1, COPB2, COQ2, COX5B, CPAP, CPNE6, CRABP2, CREB3L4, CREBRF, CRH, CRHBP, CRHR1, CRK, CRMP1, CRP, CRTAP, CSF3, CSF3R, CSGALNACT2, CSH1, CSHL1, CSK, CSNK1D, CSNK1E, CSNK1G3, CSNK2A2, CSPG4, CST3, CTDP1, CTHRC1, CTNNA1, CTNNA2, CTNNB1, CTSB, CTSK, CTTN, CTU1, CUL1, CXCL10, CXCL12, CXCL6, CXCL8, CYBA, CYCS, CYGB, CYP11B1, CYP19A1, CYP24A1, CYP2C9, CYP4F11, CYTH4, DAAM2, DAB2IP, DACT3, DARS2, DCC, DCN, DCTD, DCXR, DDB2, DDIT3, DDO, DDX39B, DDX3X, DEFA1, DEFB1, DEFB115, DERL1, DFFB, DGAT2, DHFR, DKK1, DLG4, DLG5, DLL4, DMAP1, DMTN, DNAAF1, DNAJC24, DOCK10, DOCK2, DOCK7, DONSON, DRAXIN, DRC7, DRD4, DSG4, DSP, DTNBP1, DUSP1, DUSP12, DUSP16, DUSP3, DUSP6, DUSP9, DYNC1I1, DYNC1LI1, DYRK1A, DYSF, E2F7, ECD, ECT2, EDEM2, EDN1, EDN2, EDNRA, EDNRB, EEF1D, EFNB3, EGF, EGFR, EGR1, EHHADH, EIF2AK2, EIF2AK3, EIF2AK4, EIF2S1, ELK3, ELMOD2, ELN, EMD, EMX1, EN1, ENDOG, ENG, ENO1, EOMES, EP300, EPCAM, EPHA3, EPHA4, EPHX2, EPS8L1, ERBB2, ERBB4, ERCC1, ERCC2, ERLIN1, EXOSC10, EXOSC3, EXPH5, EYA4, EZH2, EZR, F2RL1, FABP5, FAM107A, FAM20C, FANCD2, FASN, FBF1, FBN1, FBN2, FBXO2, FBXO5, FBXW7, FBXW8, FCER1A, FDPS, FECH, FER, FERMT1, FGA, FGB, FGF10, FGF12, FGF3, FGF7, FGFRL1, FGG, FGR, FHIT, FKTN, FLCN, FLRT2, FMN2, FMO1, FMR1, FN1, FNTA, FOXA1, FOXA2, FOXC1, FOXC2, FOXF1, FOXL2, FOXP3, FRMD4A, FRS2, FSTL4, FTL, FYN, FZD1, FZD3, FZD5, G6PD, GABRR3, GAK, GAL, GALNT13, GAS6, GATA2, GATA3, GATA4, GATA6, GBA1, GBP1, GBP4, GCH1, GDF2, GDF3, GEMIN4, GFAP, GFM2, GFRAL, GHR, GHSR, GIPR, GK, GLI1, GLI3, GLIS1, GLP1R, GMFB, GNAI1, GNB1, GNL3, GOSR2, GPAM, GPER1, GPHRA, GPLD1, GPM6A, GPR4, GPR65, GPR68, GPX1, GRAMD1B, GRHL2, GRIA4, GRIN3B, GRK2, GRM5, GSAP, GSDME, GSK3A, GSK3B, GSN, GSTA1, GSTM1, GSTM2, GSTM4, GSTO1, GTSE1, GYG1, H2AX, H2BC26, H3C3, H4C15, H4C5, H4C8, HAAO, HAMP, HAPLN1, HAS2, HAUS1, HAUS2, HAVCR2, HBE1, HCLS1, HDAC2, HECW2, HERPUD1, HES1, HES5, HEYL, HFE, HGF, HHEX, HIPK2, HLA-DQA1, HLA-F, HLA-G, HMGA2, HMGB2, HMX3, HNF4A, HNRNPD, HNRNPK, HOXA5, HOXB6, HOXB8, HOXC10, HOXD10, HOXD8, HPCA, HPGD, HPRT1, HPS1, HRG, HRH1, HS2ST1, HSD17B3, HSD17B6, HSF1, HSPA14, HSPA1L, HSPB1, HTR2B, HTRA1, HYAL1, HYCC2, HYOU1, ID2, IDH2, IFI16, IFITM2, IFNG, IFT54, IGF1, IGF1R, IGF2BP3, IGFBP3, IGFBP7, IHH, IL10, IL12A, IL12B, IL13, IL17D, IL18, IL18R1, IL1A, IL1B, IL1RAPL1, IL20RA, IL23A, IL3, IL36R, IL37, IL4, IL6, IL6R, IL7R, ILK, IMPACT, INHBA, INHBB, INPP5D, INPP5J, INPP5K, INSM1, IP6K2, IRAK3, IREB2, IRF5, IRX1, IST1, ITGA2, ITGA5, ITGB1BP1, ITGB6, ITPR1, ITPR3, IVNS1ABP, JAG1, JAK3, JCAD, JCHAIN, JMJD6, JTB, JUN, KANK1, KCNB1, KCNC2, KCNE1, KCNE5, KCNH8, KCNJ11, KCNMA1, KCNS3, KCTD17, KDM1A, KDM2B, KEAP1, KHDRBS1, KHK, KIF20B, KIF26B, KIF5B, KLHL40, KLK13, KLRK1, KRT20, KRT71, L3MBTL1, LACTB2, LAMA2, LAMP2, LARP1, LBX1, LCE3B, LCMT1, LDB1, LDHA, LDLRAP1, LEFTY1, LEP, LEPR, LGALS3, LGR4, LIFR, LILRA5, LILRB1, LIMCH1, LIME1, LMNA, LOXL2, LOXL3, LRFN4, LRP4, LRP6, LRP8, LRRC8C, LRRK2, LRRTM2, LXN, LYN, LYZL6, LZTS2, MACF1, MAD2L2, MAEL, MAGED1, MAP1B, MAP1LC3B, MAP2K5, MAP3K9, MAPK1, MAPK15, MAPK3, MAPKBP1, MAPT, MASP2, MAST2, MAZ, MCF2L, MCL1, MCM10, MED1, MEGF8, MET, MFF, MICALL1, MICALL2, MIF, MIMS2, MISP, MKI67, MMP21, MMP24, MOCOS, MORC3, MRE11, MRPL36, MRPS35, MSN, MSRB3, MSTN, MSX1, MT-CO3, MT-ND6, MTBP, MTCL1, MTNR1B, MTOR, MTTP, MUC20, MUC5B, MUSK, MVB12B, MVD, MYBPC2, MYBPC3, MYCBP2, MYH3, MYH6, MYL12A, MYLIP, MYLK2, MYO1C, MZT1, NAAA, NACC2, NAF1, NANOS2, NAP1L4, NAT10, NCK2, NDUFA13, NDUFS3, NEDD4L, NEFL, NEUROG1, NEUROG3, NF1, NFAM1, NFE2L2, NFKBIL1, NFKBIZ, NIN, NKAIN4, NLGN3, NLRP1, NLRP4, NMD3, NME1, NOBOX, NOD2, NODAL, NOG, NOS1, NOS2, NOTCH1, NOTCH4, NPR1, NPR2, NPTN, NPVF, NR4A3, NR5A1, NRG1, NRROS, NSFL1C, NSMF, NT5E, NTF3, NTSR1, NUP133, NUP43, ODAD3, OLFML2A, OMA1, OPN3, OR2AG1, OR6B3, OXT, OXTR, P2RX1, P2RX7, P2RY12, P2RY6, P3H3, PACS2, PAF1, PAFAH1B1, PAK1, PAK3, PAK5, PALS1, PARN, PARP9, PATL2, PAX2, PCDHGB6, PCK1, PCNA, PCNT, PDGFA, PDGFB, PDGFC, PDGFD, PDK4, PDPK1, PDX1, PELI1, PEX13, PF4, PFN1, PGF, PHB2, PHOX2B, PIBF1, PICK1, PIDD1, PIGC, PIGY, PIK3CA, PIK3IP1, PINK1, PJVK, PKD2, PKDCC, PKIG, PKP1, PLA2G10, PLA2G4C, PLAGL1, PLCE1, PLEKHA2, PLEKHJ1, PLIN2, PLIN5, PLK1, PLK2, PLK4, PLN, PLPP1, PLPP6, PLXNA2, POLE3, POLG, POMC, POP5, POU3F3, PP2D1, PPARD, PPARGC1A, PPARGC1B, PPBP, PPFIA1, PPID, PPP1CB, PPP1R10, PPP1R1C, PPP1R3E, PPP1R3G, PPP1R9A, PPP2R1A, PPP2R2C, PPP4R4, PRDX1, PRELID1, PRICKLE1, PRKAA1, PRKACA, PRKACG, PRKAG3, PRKAR2A, PRKCD, PRKCE, PRKCH, PRKN, PRMT6, PROK2, PROP1, PROS1, PRSS1, PSEN1, PSMA1, PSMA3, PSMB10, PSMB11, PSMB2, PSMB4, PSMB5, PSMB9, PSMC6, PSMD1, PSMD6, PSMD9, PSMF1, PTBP2, PTCH2, PTEN, PTGES3, PTGIS, PTGS2, PTK2, PTK2B, PTPN2, PTPN9, PTTG1, PTX3, PUM2, PVR, PWP1, PYCARD, RAB10, RAB11FIP5, RAB21, RAB38, RAB39A, RAB3C, RAB3GAP1, RAB7A, RAB9A, RABGEF1, RAC1, RAD51D, RADX, RAET1E, RALA, RANBP2, RANBP3L, RAP1A, RAPGEF1, RARA, RARG, RASEF, RASGEF1B, RBBP5, RBBP7, RBBP8, RBL1, RBM24, RBM4, RBPJ, RC3H1, RC3H2, REC114, REC8, RETN, RFK, RFX3, RGN, RGPD4, RGS2, RHEX, RHOA, RHOBTB3, RIF1, RIPPLY1, RNASE7, RNF157, RNF20, ROS1, RPL10L, RPL11, RPL35, RPL39, RPL4, RPL7L1, RPS11, RPS2, RPS23, RPS27A, RPS3, RPS6, RRAS2, RRM2, RSF1, RSPH1, RTCB, RTN4RL1, RUNX2, RUVBL2, S100A9, SACK1D, SAGE1, SALL3, SASH1, SAV1, SCN5A, SCP2D1, SCX, SDC2, SDCBP, SDHD, SEC63, SELE, SELENON, SEMA3A, SEMA4A, SEPHS2, SERPINF1, SET, SETD1B, SFN, SFRP4, SFXN1, SGIP1, SGPL1, SH2D1B, SH3BP1, SH3GLB1, SH3PXD2B, SH3RF1, SHANK3, SHH, SHISA2, SHLD1, SHOX2, SIK1, SIRT2, SIRT4, SIT1, SIX4, SKI, SKP1, SLA2, SLC12A2, SLC1A5, SLC22A3, SLC22A9, SLC25A10, SLC25A18, SLC25A4, SLC25A6, SLC26A6, SLC27A5, SLC30A7, SLC34A3, SLC39A11, SLC3A2, SLC45A3, SLC52A3, SLC5A8, SLC7A11, SLC7A7, SLC7A8, SLC8A3, SLC9A7, SLF1, SLN, SLPI, SLURP2, SMAD3, SMAD4, SMAD7, SMAD9, SMARCA5, SMARCD3, SMG6, SMR3B, SMYD2, SNAP23, SNCA, SNCG, SNX6, SOCS1, SOCS3, SOCS7, SORBS2, SORT1, SOS1, SOX12, SOX4, SP100, SPACA3, SPART, SPINT2, SPOPL, SPP1, SPRED1, SPTAN1, SPTBN1, SRD5A1, SRPK2, SRPRB, SSX2IP, ST3GAL2, ST6GALNAC3, ST8SIA1, STAC, STAR, STAT1, STAT3, STAT6, STIM1, STING1, STK11, STK11IP, STK24, STK4, STMN1, STOML2, STS, STX1B, STXBP1, STXBP5L, SUCLG1, SULT1A3, SULT1B1, SULT2A1, SUMO1, SUN5, SUPT6H, SWAP70, SYK, SYMPK, SYNE4, SYNPO2, SYNPO2L, SYT1, SYT17, SYT4, SYVN1, TACR2, TACR3, TAF11, TAF8, TAF9, TAF9B, TAL1, TALDO1, TAP2, TARDBP, TAX1BP1, TAX1BP3, TBC1D3F, TBC1D7, TBC1D8, TBX21, TBX5, TERF1, TESC, TFAM, TFAP2B, TFAP2D, TFAP4, TFDP1, TGFB1, TGFB1I1, TGFB2, TGFBR1, TGM2, TH, THBS1, THOC6, THRSP, THSD7B, THUMPD3, TLR2, TLR4, TMC1, TMC6, TMCO6, TMED2, TMEM176B, TMEM204, TMEM38A, TMIE, TMPRSS6, TNF, TNFRSF11A, TNFRSF1B, TNFSF11, TNFSF14, TNIP2, TNNT1, TNNT2, TNP1, TNS2, TOP2A, TOP2B, TOR1A, TP53BP1, TPH2, TPR, TRAF2, TRAPPC9, TREML4, TREX1, TRIB3, TRIM44, TRIM46, TRIM6, TRIM62, TRMT112, TRPM4, TRPV1, TRPV2, TRPV6, TSLP, TSPO, TTC21A, TTYH1, TULP3, TWF2, TWIST1, TWIST2, TYSND1, UBA52, UBA6, UBE2C, UBE3A, UBR2, UBTF, UCN, UCP1, UGGT2, UGT1A4, UGT1A8, UNG, UNK, UPF2, UPP1, USP16, USP17L2, USP18, USP47, VAMP2, VAMP7, VANGL2, VCP, VEGFA, VEGFD, VILL, VPS26B, VPS4A, VRK3, VSIG4, VTN, WAPL, WAS, WASF3, WASHC2C, WDR1, WDR19, WFDC10B, WFDC6, WFIKKN1, WHAMM, WNK1, WNK3, WNT10B, WNT16, WNT2, WNT3A, WNT4, WNT5A, WNT7A, WNT9B, WSB1, WWP1, WWP2, WWTR1, XBP1, XCL1, XDH, YWHAQ, ZBTB16, ZBTB7B, ZDHHC1, ZFX, ZNF451, ZNF675, ZNF91, ZP3
Column: bt-30-1-98-supple2.xlsx-GO_BP-Unnamed_83

Paper: PMC8724844 (part 43 of 138)
